Paper: PMC12514294
Source: Rummagene, which extracts columns of genes from supplementary tables. Genes are given as human symbols even where the study used another organism, and not in the table's order.

Column: 41467_2025_64027_MOESM4_ESM.xlsx-Alethia_LoD-C; 41467_2025_64027_MOESM5_ESM.xlsx-Dragonfly_LoD-C
Genes (8): C4A, C2, C12orf57, C9, C5, C6, C7, C3
